Paper: PMC11031467
Source: Rummagene, which extracts columns of genes from supplementary tables. Genes are given as human symbols even where the study used another organism, and not in the table's order.

Column: 213_2023_Article_6519.nxml-Table_2-Abbreviation
Genes (9): CA2, CAT, SPRN, FRZB, NPM2, CLEC1A, TKT, IL18, EIF4H
